Paper: PMC6182261
Gene lists read by software from the paper's tables and supplementary files (Rummagene). Names were converted to human gene symbols, whatever the organism studied; row order is not kept.

Column: zookeys-783-097-s001.xlsx-Sheet1-Fragment_No
Caption: Table S1. Primers used to amplify and sequence the mitochondrial genomes of Parabreviscolexniepini
Genes (9): ATP5PF, F10, F11, F2, F3, F5, F7, F8, F9
